Paper: PMC9242860
Source: Rummagene, which extracts columns of genes from supplementary tables. Genes are given as human symbols even where the study used another organism, and not in the table's order.

Column: 41586_2022_4809_MOESM25_ESM.xlsx-Extended_Data_Fig_10a-Ext_data_Fig_10a
Genes (43): PLAT CCL26 APCDD1L COL1A1 SAMD9L RAB7B TRANK1 GFPT2 PLPP4 CHST1 SAMD9 MX2 EVI5L CCDC80 FAM20C PCDHB13 LRRC15 COL13A1 C3orf18 MN1 CPA4 PNPLA3 NT5E DACT1 PCDHGC5 RNASE1 TMEM229B F2R GASK1B CHST2 KCNN4 TXNIP H1-2 P2RX6 SERPINB2 CCDC9B SCG5 ADAMTS15 PCDHB14 ZNF862 MR1 PLPP7 NREP

Column: 41586_2022_4809_MOESM12_ESM.xlsx-Sheet1-Unnamed_1
Caption: Transcription factor CRISPR–Cas9 library sgRNA sequences
Genes (1286): GBX2 ELK3 STAT3 ZNF385A ZNF582 ZNF174 PLAGL1 HOXB13 ZBTB34 CEBPB GLIS2 ZNF74 HOXC11 GATA3 MIXL1 TCF7L1 ZNF548 ZNF667 PATZ1 STAT5B LCORL CUX1 WT1 BCLAF1 PRDM12 ZFP36L2 ELF5 TCF15 ZNF589 ZSCAN20 NKX2-4 HOXB3 NR3C2 PRDM16 DDIT3 ZNF460 ZNF532 ZNF468 GABPA ZNF425 BATF3 RBPJ ERF ZHX2 PRDM14 RFXANK ZNF747 ZNF644 MYB ZNF214 HIF3A ZNF564 EBF3 NEUROD1 BHLHE41 PAX9 MYF6 SEBOX ZNF488 TBR1 ZNF415 ZSCAN10 ZNF569 NFE2L1 ZNF318 ZNF426 ZNF675 ZNF366 ZNF140 HIC2 BACH1 JUNB ETV4 ZNF562 RUNX2 ZBTB7B ZNF205 KLF1 MYOG ST18 ZNF511 GLI3 HOXA7 NFYB POU4F2 ETV1 ZNF554 DLX1 CBFB ZKSCAN3 FOXD4L1 PRRX2 CBLL2 REL PPARG IRF5 PRDM4 RORB ZNF681 ZNF283 ZNF480 ZNF746 ZNF189 SMAD3 RELB ZSCAN21 BARX2 ZNF326 FOXA3 IRF9 ZNF221 ZNF410 ZBTB6 IRX5 ETV2 MLX GBX1 ZNF587 ZNF333 GLI1 MEIS3 KLF7 SOX6 ARX ZFP91 DUXA ZNF609 ZNF219 ZNF491 TFCP2L1 SP4 ZNF384 PLAGL2 ZNF680 TAL1 SATB2 EZH1 ZNF26 JUND JAZF1 PAWR ZNF561 ALX1 ZNF552 ZNF71 CEBPE ZNF341 ZNF223 PCGF6 PRDM8 TBX19 ETV7 ZBTB1 ATF7 ZFHX2 ZNF658 ZNF627 HOXC8 ZNF296 MLLT3 SOX4 ZNF626 ZNF431 FIZ1 ZNF514 ZNF709 TSC22D3 RHOXF2 THRB ZNF549 RORC PRDM9 ZKSCAN1 PRDM6 ZNF300 EGR1 POU6F1 HIF1A KLF8 NR1D2 ZBTB49 ZNF710 ZNF570 MEF2A ZNF343 FOXN4 ONECUT1 FOXF2 ZNF557 HOXA3 YY1 LHX1 E4F1 ZNF224 CREBZF ASCL3 ZNF14 POU4F1 ZNF670 FOXK2 PBX3 ZNF707 ZNF317 LHX4 TBX22 NR4A3 HOXC13 ZBTB26 ZNF550 ZNF93 ZNF331 ZNF212 MAFB ZNF227 ZXDB SMAD4 MSC GFI1B NFIC NR6A1 ZNF443 BCL6 ETV6 ZNF404 ZNF442 EGR2 SMAD1 ZNF649 POU2F3 ZNF629 NKX6-1 GATA2 ZBTB45 ZSCAN2 LHX9 HES4 MITF TCF3 NR4A2 LYL1 FOXD3 DR1 ZNF621 TEAD4 MAZ CREB1 ZNF641 RHOXF1 IRF2 ZNF560 AEBP2 EN1 PROX2 FOXL1 RBAK LHX6 TRPS1 HOXA13 ZNF23 ZHX3 HOXC5 OTX1 ZNF285 TFAP4 ZEB2 NR1H4 HOXB6 GSX1 ZNF613 HSF2 PAX6 HOXC6 ZIC1 POU5F1 TLX3 ZBTB9 ZNF501 ZNF474 ZNF568 LHX3 TUB ZNF541 ZBTB16 ZNF180 ZNF286A ZNF169 ZNF217 ONECUT2 ZNF571 HOXA1 TBX3 ATF1 ZSCAN22 ELK1 FOXB1 USF2 ISL1 POU4F3 LEF1 NKX2-2 TEF DMRT1 FOSL2 OVOL1 ISL2 NR0B1 PITX1 ELF2 GLI2 NHLH2 HIVEP3 PKNOX2 TSHZ3 ZNF423 ZNF232 ZNF114 NSD2 TFAP2D DPRX TOE1 INSM1 ZFP28 EMX1 SALL3 TLX2 ZNF142 DLX5 ZNF567 ZSCAN29 NFE2L3 TBX15 MEOX1 ATOH7 TFAP2E ZBTB43 ZNF24 ZBTB12 SRY ZNF610 CREB3L1 TEAD3 MYF5 EVX2 KLF6 ETV5 TCF20 ZKSCAN2 ZNF75A ZNF484 ZNF268 ZNF510 ZNF507 GCM1 ZNF254 ZNF444 ZNF347 RERE GRHL2 ASCL2 HEYL MLLT1 NFATC4 ZNF345 TBXT NFATC1 VEZF1 ZNF830 ZNF583 HIVEP1 ZNF33A MEF2C ZNF556 TBX10 TP63 POU2F2 NPAS2 BHLHE22 UBTF ZNF679 DMRTC2 CREBL2 GATA4 EVX1 NFKB1 MYT1L ISX ZNF695 ZNF132 ZNF395 RFX5 ZFAT PAX1 ZNF558 HSF1 SPIB MAFK ZNF155 ETV3 BNC2 NFYC ZNF479 ZNF44 HMX1 ZMAT3 ZNF34 ZNF783 PBX2 RXRB PHOX2B ZNF566 NFIX ZNF319 ZIC3 ZNF136 ZNF19 CRX ZNF517 SIX2 ZNF750 ZNF134 ZNF90 VSX1 ZBTB40 ZNF7 HES7 SP1 HOXC12 ZNF280D MNT TBX5 ZBTB4 ZNF124 ZNF41 ETS2 STAT2 IRF7 ZBTB20 HOXC10 ZNF69 AIRE SOX3 TCF4 PAX4 ZNF20 STAT5A TCF7 HOXA4 ZSCAN5A SHOX KCMF1 ZNF454 FOXS1 ZIC4 ZNF839 ZNF620 ZNF211 ZFP37 GATA6 RBPJL ZNF585A TFAP2C EGR4 ZNF100 KLF4 ZNF471 ZNF383 HOXA5 TCF19 TBX20 RXRG HAND1 MEF2B ZNF235 HHEX E2F2 ZNF251 ZFP36L1 ZNF530 ASCL4 ZIM3 HIC1 ZNF35 ZNF623 BHLHE40 BHLHE23 GMEB2 PRDM1 ZNF683 ZNF320 STAT6 ZNF579 DRGX NR1H3 NR5A2 ATF3 LBX2 ZNF253 FOXL2 NKRF ZFHX3 SPIC KLF12 NKX3-1 ZNF277 SOX5 ZNF160 RXRA SOX13 ZNF329 ZNF599 ZIC5 ZNF143 TCF7L2 PAX2 CDC5L ZBTB41 ZBTB5 PITX2 ZKSCAN5 SCRT2 ZFPM2 MESP2 ZKSCAN4 GSX2 MXD4 ZNF91 SOX1 MYC SOX8 ZNF292 ZNF202 EBF4 IKZF1 SMAD2 PRDM2 ZNF248 SIX5 ZNF195 PRDM7 SNAI2 INSM2 BARHL2 FOXR2 EPAS1 ZNF32 ZNF79 POU3F2 ZNF616 ZNF80 ZNF302 POU3F1 MYT1 LHX2 ZNF470 ZNF16 ZNF691 ZNF148 CAMTA1 TWIST1 CEBPZ FOXH1 ZNF777 CIC NEUROD6 ZNF432 ZNF563 CLOCK ZNF546 NKX2-1 OTX2 ZNF586 HOXD13 ZNF48 TFDP1 ZNF467 GFI1 ZNF354C SPI1 ZNF416 KLF2 TBX6 HOXC4 ZHX1 NFRKB ZNF446 ELF1 HOXD10 ZNF648 PRDM15 MIDEAS NR2E1 ZNF875 ZNF706 FOXO4 PITX3 MEF2D ZNF273 BCL11A MXD1 IRX2 GABPB1 ZBTB39 FOXN2 ZNF536 ZNF473 ZNF584 PHB2 DBX2 ZNF441 ZNF652 SOX21 ZNF157 ZNF8 ZNF682 CTCF ZFP1 MYNN IRX4 ZIM2 ZNF596 ZNF668 ARID3A MKX VAX1 HOXB9 ZNF449 ZFP14 BMAL2 HOXB5 BHLHA15 NR2F6 FOXE3 GSC SP6 ZIK1 FOXP2 HMBOX1 CDX1 SOX30 DLX6 PDX1 NFAT5 DMRTB1 ZNF121 NR2F1 SMAD9 ZNF687 ZNF101 CEBPG ZNF714 ZNF418 ZBTB24 ZNF654 ZNF213 TFEC ZNF334 CREM MEIS2 XBP1 KLF15 MAFF ZBTB7A ZBTB17 STAT1 POU2F1 MYCN HNF1B OVOL2 MXD3 SOHLH1 ESRRG NEUROG3 EHF PLAG1 ESRRA ZNF823 ZNF689 ZNF692 ZNF229 MYBL1 NR1I3 BARHL1 ATF6B TCF12 ZNF543 ZNF486 ZFX ZNF662 ZNF624 ZNF263 ZNF25 ZNF503 ZNF267 ZNFX1 ZNF226 ZNF83 ZNF593 HOXD8 CXXC1 ZNF527 ZFP64 PPARA ZNF12 KLF5 ZNF615 FOXP4 CEBPA ZBTB46 ZNF581 KLF17 OLIG3 HEY1 ZSCAN18 ZNF287 FOXP1 NFE2L2 HSF5 STAT4 ZNF10 ARGFX SOX18 E2F5 ZNF22 ZNF573 ATOH1 POU6F2 ZNF138 ZNF70 GLIS3 ZNF496 ZNF540 ZNF408 TCF25 MSX1 ZNF77 SKIL KLF13 ZNF713 TBX18 SIX4 ZNF236 ZNF184 FOXA1 NHLH1 ZNF230 ZNF705D SOX2 ZNF625 ZBTB37 ZNF608 SIX1 ZNF430 IRF8 ZNF264 DPF2 TFCP2 DMRTA1 KLF11 RAX HOXB8 NRL DACH1 ZNF311 MSX2 ZNF276 HNF4G ZNF704 NFIA SOX9 ALX4 DMRT2 SREBF1 ZNF703 ZNF622 ZNF577 ZNF483 YBX1 ZNF222 ZFP62 SIM1 DEAF1 BACH2 HINFP ZFP57 HOXA10 LCOR ZBTB25 NPAS4 IRF3 ZIC2 BMP2 ZNF551 ZNF672 HOXA11 ESX1 ZNF696 FOXJ3 ZNF282 ZBTB32 ZNF618 ZSCAN4 AR SATB1 MEIS1 IRX1 DPF1 RFX1 ZNF697 ZNF438 ARID5B OTP FOXC1 ZNF721 ZNF280A TP53 TCFL5 RAX2 ZEB1 SOX10 ZNF688 NR3C1 TEAD2 CREB3L3 HOXD4 IKZF5 ID3 SNAI1 TFEB MIER3 EBF1 LBX1 ELF3 PRDM10 ZNF385D NFIL3 TFAM TSC22D2 ZNF529 HOXB2 ID1 FOXG1 ZSCAN16 ZNF619 PKNOX1 MLXIPL HOXB4 ZNF419 ZNF76 FOXC2 NPAS1 ESR1 ZNF200 NKX6-2 RLF MXI1 RFX3 ZBTB7C CIZ1 HLX RARA AHR ASCL1 LMX1B FOSL1 ZNF439 ZNF17 TSHZ2 PPARD MAFA BATF2 RCOR1 ZNF280B PAX3 ZNF572 SALL2 ZNF513 SOX12 NKX2-5 ZFPM1 JUN NFYA TBX1 SOX15 FEV MNX1 NEUROD4 GCM2 NEUROG1 CDX2 ZNF208 ZNF592 HNF1A PHF20 E2F3 HLF NFE2 ZNF414 WIZ ZNF382 PRDM13 HOXD1 RREB1 ZNF575 NKX2-3 VENTX SP3 ZNF117 DRAP1 PRDM5 ZNF711 DBP TSC22D4 FOXD4L6 ZNF576 IRX3 HAND2 IRX6 HOXD12 GRHL3 KLF3 MAX ZNF684 PROP1 ZSCAN1 ZNF597 FOXD4L3 PAX5 ZNF256 ZNF524 ZNF420 NR2C2 BCL6B MAF FIGLA TCF21 NFATC3 ZNF3 TFAP2A ZZZ3 HOXD11 ATF5 ZNF99 ZNF462 ZBTB44 PREB ZNF565 ZBTB2 ZNF281 VAX2 FOXQ1 PBX4 ZNF85 SNAPC4 SALL4 ZNF33B ZNF440 ARNT2 ZBED1 SREBF2 ZFP2 ZNF607 HOXD3 PAX7 RUNX3 TP73 KLF16 KLF14 ELF4 TSC22D1 ZNF677 GATA1 RUNX1 ZBED4 ZNF324 THRA ZNF407 TFDP2 ZNF526 ZNF181 SCRT1 GSC2 MZF1 IRF6 NR1D1 PGR E2F6 IRF4 NR4A1 CREB5 HOXB7 IKZF2 MAFG MGA ZBTB47 GMEB1 ZNF671 DLX4 TFAP2B ZNF30 ZFP41 PRRX1 POU1F1 ZNF497 ZNF585B ZBTB3 ZNF107 ZNF43 ZNF365 SIX6 HMX3 NR5A1 PTF1A E2F1 ONECUT3 ASH1L ZNF81 ZNF749 TFE3 HIVEP2 FOXE1 NKX2-8 ATF2 ELK4 SIX3 FOXJ2 PBX1 ZNF699 BNC1 ZNF284 BBX FOXO1 ZNF146 NR1H2 ZFP30 ZNF75D ZNF436 UNCX ZNF394 TGIF2LX ZNF655 ID2 FOXJ1 ZNF771 GON4L ZNF239 HES2 ZNF664 TBX4 HNF4A ZSCAN23 MYOD1 ZNF37A ESR2 NR1I2 TLX1 RFX2 ZNF250 ZNF133 MYBL2 HDX RFX4 ZNF350 DMRT3 LHX8 SP7 FOXA2 ATF6 FOXN3 ZNF512 TFDP3 RCOR3 NR2C1 ZBTB22 NFKB2 ZFP82 EZH2 ZNF28 FOXR1 ZNF485 SPDEF AFF3 PAX8 OLIG2 MEOX2 HSF4 FLI1 ZNF141 UBP1 ZBTB11 CDX4 GZF1 RCOR2 MTF1 TEAD1 TBX2 GATA5 ZNF555 OLIG1 NFX1 ZNF700 CUX2 NFIB ZNF197 VDR TSHZ1 KLF10 ZNF225 ZNF177 ZNF605 HOXD9 DMBX1 ALX3 ZNF559 ATF4 IKZF4 ZBTB35 RORA TBX21 ZNF304 ZNF544 NEUROD2 ZNF358 FOS ZBTB38 ETS1 ZNF490 BATF ZNF705A E2F4 ZNF646 ZNF708 SIM2 GLIS1 HOXA9 ZNF135 CASZ1 ZNF233 ZNF354A ZNF207 NKX3-2 VSX2 FOSB SP2 FOXI1 USF1 NOTO ZNF701 KLF9 HOXA6 EN2 ZBTB48 TPRX1 ZNF574 ZNF433 HOMEZ HEY2 FOXM1 FOXP3 ZNF500 SHOX2 CREB3L2 RELA ZNF445 CREB3L4 ZNF45 ZNF335 ZNF653 FOXD4 TRERF1 ZNF669 IRF1 ZNF600 MAEL ZNF92 TGIF2LY ZNF461 ZBTB33 BARX1 ZNF398 ZNF154 ZNF385B FOXD2 GRHL1 CREB3 HOXA2 MIER1 RARG ADNP2 POU3F3 NANOG PROX1 ADNP ZNF451 ZNF740 ZNF519 ZNF547 SP8 ZNF354B BMAL1 FOXO3 ZNF57 CTCFL ZNF337 DACH2 HOXC9 ZNF260 ZNF84 JDP2 DLX3 ARNT CAMTA2 LHX5 SALL1 ZNF521 ZNF280C SOX14 ZNF611 ZNF257 HBP1 ZFP42 NR2F2 ZBTB10 EOMES POU3F4 ZFP3 SKI DMRTA2 OSR2 ZNF182 ZNF502 HES1 BCL11B ZNF2 ZXDC ZNF266 RARB ERG ZNF580 SP110 EMX2 ZNF493 REST ZFY SRF SNAI3 ZNF606 DMTF1 ZNF660 SOX11 ZNF112 ZNF396 ETV3L ZNF215 DLX2 YY2 FAM170A ZXDA ZNF665 ZNF234 TGIF1 HESX1 MECOM HES5 HOXB1 EGR3 FOXF1 IFI16 TAL2 NFATC2 NRF1 SP5 IKZF3 FOXN1 ZNF639 ZNF417 SOX7 SOX17 ESRRB ZNF628 ZNF18 ZFHX4 ZNF175 LMX1A PHOX2A OSR1 ZNF165

Column: 41586_2022_4809_MOESM21_ESM.xlsx-Extended_Data_Fig_5f-Gene
Genes (196): ESCO2 ANGPTL4 BYSL SEMA4B MCHR1 MTCP1 ENPP3 MYBL2 TLCD3B CENPU CXCR4 EPAS1 RFC3 SLC7A5 KNTC1 GINS2 POU5F1 GRAMD4 OTUD3 ASF1B PGF EDN1 UCK2 AKAP12 ZNF367 GIMAP8 CDC45 EXO1 FAM216A ORC1 MCM4 CDC6 OR2A4 BRCA1 PRODH FANCD2 MAF MCM5 CCL20 ORC6 MCM10 SLCO4A1 CYP2J2 P3H2 LRP8 CDC25A PCLAF NMU SH3PXD2A ESPL1 CENPI PRKAG2 KIF15 TGFA OSMR RCC1 FEN1 DBNDD2 CCR6 E2F1 PKMYT1 DMBX1 SLC6A8 PCNA SYTL3 ZNF395 EPO PIEZO1 FBXO43 MYC GINS3 APLN SLC28A1 TGM2 CDK18 DTL MCM7 PKN3 GINS4 RAD54L TGM5 SLC15A4 PC MYEOV PPP1R3B CTPS1 SLC7A2 SMAD3 FZD8 MASTL MCM6 STC1 FAM13A CCNE2 CHAF1A POLH FBXO17 GIMAP5 TIMELESS DERL3 RRM2 SLC2A1 RAD51AP1 IGFBP1 NOP16 SERPINE1 RMI2 F3 SLC6A3 CD300E PRIMA1 HES4 CDT1 PHLDA2 P4HA1 VEGFA UBASH3B FAM219A MRPS6 ACKR3 TRIB3 SYNPO POLA2 SORCS3 PMP22 UNC79 CDK2 HILPDA CLSPN FAM111B KIF18B IGFBP5 E2F2 TEDC2 ARRDC3 IL1RAP NR2C2AP GINS1 RFC4 PTGES HSD3B7 GFRA2 CA12 NCAPD3 TICRR CLCNKA DOC2A GAL3ST1 HROB CDCA7 MCM2 PPDPFL SLC16A1 SLC39A14 LPCAT1 SLC43A3 CCND1 UBE2T PTHLH PIK3R6 FANCA PCSK6 BDKRB2 TCF19 FAM43A KIF2A ARHGAP44 NDRG1 DHFR TONSL LRRC41 ERRFI1 IRS2 MSMO1 UHRF1 EGLN3 ATP1B1 BDH1 SORBS1 FANCI SHB NCOR2 ZIC2 EMP2 ATAD2 PAQR4 ZWINT ZGRF1 WDR76 EFCAB3 PFKP INHBB IQGAP3 SLC2A3 POLQ PSMC3IP

Column: 41586_2022_4809_MOESM16_ESM.xlsx-Fig_4b-Fig_4b
Genes (26): PCSK5 PARD3 TRIB3 KRT80 GFRA1 VSTM1 GAS2L3 MMP7 STAC CCDC198 CDHR1 PVR DIRAS2 ITGB6 ENPP3 MGLL PPP1R14C SPNS2 HNF1B FGD4 CDH16 SEMA7A LAMC2 SYT13 GALNT14 MYC

Column: 41586_2022_4809_MOESM13_ESM.xlsx-Fig_1a-b-Fig1a_and_b
Genes (1273): TFAP2C BHLHE40 ZNF585B SATB1 NFIL3 HOXB7 ARID3A SALL4 ZNF23 OVOL2 PAX2 ZNF263 HAND1 ZNF236 HIVEP1 TFEB ETV4 SP3 POU4F1 NR3C2 SCRT1 BATF3 RXRA PKNOX1 HMX3 ETV1 NFATC2 HES7 ZNF510 ZNF524 FOXJ2 TLX2 FOXA3 ZNF7 KLF11 ZNF431 ZEB2 KLF7 ZNF746 LYL1 STAT1 NRL ZNF385A FOXP1 FOXJ1 ZNF689 TGIF2LX NPAS1 ZNF576 ZNF557 ZSCAN29 ZNF568 ZXDC TRPS1 MSC XBP1 FOXG1 ZHX3 ZNF285 IRF9 MLX ONECUT3 DDIT3 ZNF585A ZNF423 ZNF438 ZNF511 IRF3 ZNF622 ZBTB2 ZNF20 ALX4 HIF1A ZNF551 TBX15 HMX1 ZNF442 HLF EGR2 EN1 OTX1 E2F5 PITX3 IRX3 ZNF695 TBX1 TWIST1 PRDM5 HES4 VEZF1 FOXP2 CTCFL PROX2 RORA ZNF467 TSC22D4 ZNF430 FOXD3 PLAGL2 PRRX2 ZNF461 LCORL FOXL1 MXD3 MNX1 HIVEP3 UBTF TBX21 ZNF250 CXXC1 MXD4 MAF ZNF582 SMAD1 MYT1 ZNF707 DPRX PRDM7 GLIS1 ZNF544 ZBTB46 ZNF114 PITX2 HOXC5 E4F1 NHLH2 ETS2 ZNF264 HSF1 SALL3 ZNF410 TUB ZNF641 SIM1 ZNF34 MYOG ZNF22 FOXJ3 ZNF618 ETV5 NKX2-1 PAX3 NFRKB PRDM9 ZNF486 ZNF711 ZNF83 ZBTB37 ZNF30 MXI1 ISX ZMAT3 GATA6 MSX1 KLF4 ZNF300 NEUROG3 ZNF665 IKZF5 ZNF706 ZNF184 PKNOX2 NSD2 ZNF501 MAFF TSC22D1 ZNF507 ZNF703 HOXC4 HOXB8 HOXA7 ATF5 PBX1 ZNF875 HAND2 ZNF276 ZNF543 HOXB6 ZNF573 MYOD1 ZNF497 KLF10 NKX2-2 TAL1 FOXA1 CEBPB HNF4G SKIL ZBTB3 HDX PAX5 ZNF502 ZNF350 ZNF567 MLLT3 MECOM ZNF80 TFE3 ZNF540 ZNF449 HLX ZNF189 HOXB3 RCOR2 ZNF441 IFI16 SNAPC4 HOXA11 ZNF571 PPARA ZNF280D ZNF10 TFCP2 TP73 CREBZF CRX UNCX DLX3 ZKSCAN4 PROP1 FOSL2 MAFB ZNF704 ZNF670 GSC2 DLX6 GRHL2 ZBTB4 FIZ1 PAX1 ZNF426 GCM1 TCFL5 STAT6 LHX8 ZBTB7A ZNF519 HOXC8 ZNF517 ZNF699 ETV2 ZNF266 ZNF569 ZNF680 IRF6 ZNF701 ZSCAN5A ZFP28 ZNF555 ZNF329 INSM2 PHB2 SMAD9 USF2 ZNF117 ZIC4 ETS1 THRB ZNF471 ZNF667 ZNF174 NRF1 ZNF16 IRX5 NEUROD2 ZNF41 ZBTB10 EMX1 ZNF283 PBX4 HOXD11 ZNF750 FOXN4 ZNF324 FOXO3 ZNF157 KLF9 PLAGL1 HOXD3 ZNF2 FOXK2 ETV3 SPIB ZNF548 ASCL3 DMRTC2 POU3F2 TFAP2E VSX2 OLIG1 ZNF418 BCL11A ZBTB44 ZNF248 ZNF529 CIC ZNF577 ZNF222 ZSCAN22 FAM170A ZNF433 ZNF14 STAT3 MYNN ZNF44 RUNX3 ZNF420 IKZF3 ZNF239 ESR1 ZNF18 ZNF205 IRF8 ZNF253 ATF7 ZNF396 BBX PHOX2A ARX ZNF33A ZBTB34 ZNF462 TFEC FOXF2 NPAS2 TBX22 RAX RFX1 RREB1 RUNX1 FEV NANOG SP2 HSF4 GABPA NFIX GLI3 MGA MESP2 ZNF625 ZBTB24 TCF12 KLF12 SP7 ZNF574 TFDP3 ZNF527 ZFP36L2 ZNF490 ONECUT1 BCL6B ZNF207 STAT5B PBX3 ZIK1 FOXR1 NR1D1 POU4F2 MKX ZNF608 TEAD3 HES5 SMAD3 YBX1 ZNF287 BCLAF1 ZNF32 ZNF777 NEUROD1 LBX1 PRDM16 TOE1 HOXD10 ZNF331 MAZ NKX6-2 ZNF684 ZZZ3 ZFPM1 DMRTB1 ZNF135 RORC ZBTB16 ZBTB11 FOXC1 CREB3L3 JUN RARG ZNF354B RUNX2 POU1F1 FOXN1 USF1 ATF2 ZNF221 PRRX1 GFI1B DMRT3 HNF4A ZNF609 TFAP2A ZNF317 NEUROD4 SP1 MEF2A HOXB5 TFCP2L1 ZNF107 MEIS1 GMEB2 ZNF304 SP4 ZNF558 ATF1 HOXB4 ZNF365 ZFP57 DBX2 ZNF132 ZNF512 ATOH7 RFX5 NKX6-1 EZH1 TFDP1 ERF KLF14 HEYL SOX10 ZHX1 ZFHX4 SATB2 ZFP36L1 RAX2 GATA1 ZNF202 ZNF488 HOXA1 ZNF71 RHOXF1 FIGLA GATA4 ZNF671 EOMES FOXB1 IRX2 NFE2 ZFP64 NKRF ZNF79 ZNF532 SREBF1 ZSCAN18 AIRE ZNF404 NFX1 ZNF682 DMRT1 E2F1 NR1H4 NFE2L3 ZBTB47 CDX4 NFE2L2 TBX20 ZBTB7B HOXA5 ZSCAN16 MYBL1 CAMTA1 GFI1 ZFP14 ZNF749 ZBTB38 ZNF607 ZNF589 POU3F4 LMX1B DPF2 VAX1 HES2 NKX2-5 HOXA13 MITF ZNF654 ZXDA ZNF566 ZNF45 SOX5 HOXB9 NFIA ZBTB6 TP63 PBX2 NFAT5 ZBTB49 ELK4 DMRTA2 ZFP3 ZNF217 KCMF1 TCF7L1 ZBTB26 ZNF623 MAFA ZNF564 NFYA ZNF341 SIX2 EHF ZNF425 ELK3 TCF7 ESRRG HOXA3 FOXP3 ZNF560 ZNF473 ZNF581 ZNF337 STAT5A SIX3 ZNF546 NKX2-3 ZNF37A ZNF235 CBLL2 SIX4 ZNF302 ZNF839 ZNF554 HES1 JDP2 NR2F6 NR1I2 MEOX1 ZNF93 EBF4 CDX1 TBX19 ZNF148 IRX4 NFYC FOXP4 ZNF649 ZSCAN4 ZNF195 RBPJ MYB ZNF213 KLF2 ZHX2 CEBPE PRDM10 TSHZ1 ZNF268 MAX NR1H3 OTP TEF HOMEZ MYF5 DLX1 ZNF710 PAX6 HSF2 ZSCAN20 RELB ZSCAN21 ZNF326 ZNF700 NEUROD6 CREBL2 ZBTB33 BATF2 ZNF134 ZNF358 ADNP2 ZNF446 SIX6 EN2 ZNF232 SP8 ZNF629 HOXC9 ZNF655 HEY2 TAL2 ZNF256 CUX2 ZBTB5 ZNF407 ZNF211 LHX9 ZNF536 NKX2-4 BARHL1 ZNF354A HOXD4 ZNF296 ZNF75D DPF1 LCOR UBP1 BACH1 NEUROG1 SRF GON4L ZNF8 FOXN2 JUND AHR ZNF620 SALL2 ZNF624 ZNF460 ZNF181 ZBTB17 DRAP1 LMX1A HSF5 ZNF616 EZH2 POU3F1 ZBTB41 ATOH1 ZNF485 ZSCAN23 IRF7 NR5A2 SNAI3 ZIC3 ELF1 ZNF282 POU5F1 ZNF627 CLOCK GLIS3 ZNF229 ZNF398 AEBP2 ESRRB ZNF683 NR4A2 CTRL MAEL HOXB1 TRERF1 ZNF284 ZNF311 ZNF600 ZBTB1 ZNF333 CREB3L4 MIXL1 ZNF526 MEOX2 ZKSCAN1 KLF6 ZNF468 MLLT1 LHX1 NR2C1 SPDEF PLAG1 ZNF208 FOXN3 BACH2 ZBTB20 ONECUT2 LHX3 GLIS2 ZNF415 ZNF26 ZNF606 SOX3 EGR3 NFKB1 ZBTB25 ZBTB39 FOXE3 ZNF830 ZNF628 NR1H2 PATZ1 TBX4 MLXIPL TEAD4 HEY1 VSX1 ZNF593 HHEX PAX7 DLX5 AFF3 ZNF549 ZNF605 BHLHA15 ETV7 ZFP62 GRHL3 SIX5 ST18 SP6 CREB1 ZNF286A ZNF85 SREBF2 ZNF691 OLIG3 ZNF432 ZNF180 PAX4 ZNF470 SHOX TBX2 ZNF562 ZNF133 ZFP42 SOX14 DEAF1 RBPJL ZNF57 HIC1 CREB3L2 TFDP2 NR4A3 ZNF708 HNF1A ATF6B ARGFX ZBTB43 ZNF43 ZNF318 FOXD4 FOXR2 ZNF225 PHOX2B GMEB1 RFX2 ZNF496 STAT2 SKI SIX1 TCF19 E2F3 MEF2D HOXD1 GBX1 ASCL2 ZIC1 FOXO4 RARB ZNF33B PRDM13 ZNF500 THRA ZNF565 ZNF140 ZNF280C ELF4 SOX6 RCOR1 LHX6 BCL6 ZNF597 ESR2 MIER3 PDX1 KLF5 MEIS2 PRDM12 ZNF277 SNAI2 ZNF583 GSC HOXD8 ZNF697 PAX8 JAZF1 TFAP2D ZSCAN10 SRY ZNF280A FOSL1 ZNF747 ZNF552 ZBED1 ZNF559 ZNF408 ZNF320 PAX9 ELF3 TCF15 REST EGR1 ZBTB32 YY1 TFAP4 KLF3 TEAD2 NR2F1 ZNF319 HMBOX1 ZNF354C ZNF69 ZNF385D ZNF182 HOXD9 EBF1 TLX3 ISL1 SOX1 ZNF491 BHLHE22 ZNF652 ZNF141 MYBL2 ATF6 POU3F3 NR6A1 ZNF70 ZNF672 MEIS3 KLF16 ZNF572 CTCF ZNF251 TBX10 HOXA10 IRF5 BARX1 PRDM6 RCOR3 GBX2 ZNF19 RBAK ZNF541 ZBTB45 BMAL2 ATF3 ZNF257 ZNF81 VDR ZNF823 CREB3 PAWR WT1 TBR1 GLI2 ZNF92 SOX12 KLF15 REL EBF3 TBX18 TCF3 ALX3 ZNF345 ZNF383 ETV3L POU2F2 ZNF570 ZFX NFATC3 ZBTB12 KLF13 IKZF4 PRDM8 DR1 RORB RXRB ZNF3 ZNF254 ZNF692 ZNF621 PPARD BMAL1 PRDM4 SOX11 BHLHE41 ZNF610 ZNFX1 EVX2 ZNF280B FOS ZNF454 INSM1 BARHL2 ZNF101 DUXA ZNF214 ID1 GLI1 ZNF619 HOXC12 HOXA9 ZNF445 MAFG ZNF395 OVOL1 AR ZNF25 IRF4 EPAS1 OSR1 ZNF28 SOX7 HOXB13 PTF1A FOXQ1 ELF5 MIDEAS ZNF84 IRF1 PCGF6 SOX17 MYT1L SOX15 HIC2 HBP1 NFATC1 ZNF615 NR2F2 NFIB ZNF653 ZFP2 ZFP41 HOXD13 ZNF215 TCF7L2 FOXA2 KLF17 CEBPA DMTF1 GATA5 MYCN ZNF613 ZBTB22 ZNF644 CBFB ZNF100 ZNF586 POU6F1 ZNF138 ID2 FOXI1 ARNT ZNF662 ZBTB40 HOXD12 ZBTB9 ZIC2 ZNF74 ZEB1 ZBTB35 ZXDB FOXO1 ZNF343 POU6F2 MSX2 GCM2 ZNF439 SCRT2 ZNF414 ZFPM2 ZNF658 SOX21 CAMTA2 ZNF197 SOX9 BNC2 ZNF580 ARID5B CUX1 VAX2 STAT4 ZNF35 ELK1 ZNF154 LHX4 ZNF503 NR0B1 MYC IRX1 ZNF484 ZNF77 FOXS1 MNT CIZ1 ZNF514 OTX2 ZNF696 RFXANK ZNF224 ESX1 BMP2 ZNF646 TPRX1 DMRT2 ZSCAN2 CDX2 HOXA4 ZNF592 GZF1 NFATC4 ZNF599 ZNF347 LBX2 YY2 ZNF675 ZFP37 ZNF563 ZNF648 ZNF281 ZFY ZNF561 SNAI1 PRDM2 DRGX IRF2 TSHZ3 ARNT2 SOX4 NR1D2 E2F4 ZFHX3 ZFHX2 RFX3 ZNF679 ZNF169 EVX1 DBP SP5 ZNF687 ZNF223 ESRRA ZNF556 ZNF142 GATA2 SOX30 FOXF1 VENTX EMX2 ZNF260 ZNF771 LHX2 ZNF219 MZF1 SMAD2 RXRG POU4F3 ZNF668 ZNF175 CEBPZ PRDM1 ZNF443 SOX8 GSX1 TCF25 ZNF143 ZNF677 ZNF493 ZNF212 ASCL1 ZFP30 FOXL2 HOXC6 ZNF292 SHOX2 ZNF334 ZNF547 NKX3-2 ZNF267 MYF6 ADNP ZNF76 ZNF416 ZNF165 ATF4 ZNF91 ZNF75A ZNF121 MTF1 SOX2 ZNF394 ETV6 DMBX1 LHX5 HOXB2 HIVEP2 ZNF714 ZNF17 ZNF626 ZNF664 ZNF713 ZNF681 ZKSCAN5 SOX18 ZFP82 TCF21 IKZF2 ZFP91 ZFAT OLIG2 BATF HOXA2 ZNF660 ZNF226 SIM2 ZFP1 CREB3L1 PPARG TFAP2B TBX6 KLF1 ZNF444 GATA3 SPI1 RARA ZNF90 DACH2 NKX3-1 ZNF584 NOTO ZNF575 MXD1 ZBED4 FOXM1 TCF20 NR4A1 ASCL4 BNC1 IRX6 GABPB1 HIF3A DLX2 OSR2 FLI1 NFE2L1 ZNF451 TCF4 LEF1 POU2F3 RLF ZIM3 TBX3 PREB WIZ NFIC ZNF669 ZNF366 ZNF721 TSC22D2 ZNF688 TEAD1 ZNF24 ZNF483 ZNF436 SPIC E2F2 ZNF530 ZSCAN1 PROX1 HNF1B HOXC13 NPAS4 ZNF335 ZNF709 ZNF384 TGIF1 NR1I3 TBX5 ZNF611 ERG DLX4 ALX1 DACH1 ZNF155 ZNF596 ZNF480 RERE NR3C1 SALL1 ZKSCAN3 GRHL1 ELF2 MEF2C GSX2 NFKB2 TSHZ2 CREM ZNF521 ZNF550 SOHLH1 FOXD2 ZNF160 POU2F1 RFX4 TLX1 ISL2 ZIC5 JUNB NHLH1 PGR ASH1L NKX2-8 ZNF227 ZNF513 ZNF136 HOXC10 ZBTB7C ZNF579 TP53 ZNF385B RELA PRDM14 CREB5 HESX1 ZNF479 ZNF639 MAFK TFAM FOSB CEBPG PITX1 FOXE1 SP110 ZNF230 DMRTA1 ZNF382 ZNF474 ZNF48 BARX2 BCL11B SOX13 ZNF200 PRDM15 FOXC2 NR5A1 KLF8 ZNF146 ZNF234 ZNF99 EGR4 TBXT ZNF740 PHF20 TSC22D3 FOXH1 ZNF419 ZNF783 IKZF1 ZBTB48 E2F6 NR2E1 NR2C2 ZNF440 HOXA6 ZNF233 ZKSCAN2 CDC5L ID3 HOXC11 HINFP SEBOX ZNF124 ZNF273 NFYB MIER1 SMAD4 ZNF12 CASZ1
